Source: Rummagene, which extracts columns of genes from supplementary tables. Genes are given as human symbols even where the study used another organism, and not in the table's order.

Genes (55): ACVR1 ACVRL1 ATF4 ATP1B1 BACH1 BCL2L1 BHLHE40 BRF2 CDKN1B CREBBP CRYAB CTNNB1 EMP1 ENG EPHB2 FN1 FOS FOXO1 FURIN GADD45B GTF2I HES1 HMOX1 HSP90AA1 ID2 ID3 IFRD1 IL10 JARID2 JUP MAPK14 MAPK8 MBD1 ME2 MMP2 MYC NFKBIA PPARA PTGS2 PTK2B RGS4 RUNX1 RYBP S100A8 SERPINE1 SMAD1 SMAD3 SMAD6 SP1 SREBF2 STC2 TGFB2 TNFSF10 TXNIP VEGFA
Column: vetsci-09-00101.nxml--Gene_Symbol
Caption: (p < 0.05) in different stages of infection between the control and PCV2-infected groups (**Table 1**)  Differentially expressed TGF-β target genes (p < 0.05 and absolute fold change ≥1.5) between PCV2-infected and mock-infected control. Numbers in bold denote significant differential expression1 hpiRegulation of Transcription and Transcription Factor ActivityC/EBPBCREBBPHMOX1IL10GADD45BNFKBIARYBPID3RUNX1MBD1SERPINE1ID2ATF4ATP1B1BACH1BHLHE40FOXO1PTK2BTXNIPVEGFAMAPK8IFRD1LOC396709HSP90AA1LOC100620797CTNNB1SP1PTGS2RGS4FURINJARID2EMP1TNFSF10MAPK14STC2ME2GTF2IPPARARegulation of programmed cell death and apoptosisTGFB2S100A8SMAD6BCL2L1CDKN1BFOSFN1MMP2ACVR1ACVRL1MYCHES1JUPSMAD1SMAD3EPHB2No explicit function annotationCRYABSREBF2ENGBRF2

Paper: PMC8951539
